Paper: PMC13104729
Gene lists read by software from the paper's tables and supplementary files (Rummagene). Names were converted to human gene symbols, whatever the organism studied; row order is not kept.

Column: FBA2-8-e70108-s004.xls-FSR_12-36h_data-accession; FBA2-8-e70108-s002.xlsx-FSR_PvsVC-accession; FBA2-8-e70108-s002.xlsx-FSR_IvsVC-accession
Genes (803): AACS, AAMDC, ABCB6, ABCD2, ABCF1, ABCF2, ABI1, ABR, ACAA1, ACACA, ACAD9, ACADL, ACADM, ACADS, ACAT1, ACBD3, ACLY, ACOT2, ACOT7, ACOT9, ACSL1, ACSL3, ACSL4, ACTA1, ACTB, ACTN1, ACTN3, ACTN4, ACYP2, ADH5, ADPRH, ADRM1, AGFG1, AGO2, AGPS, AHCY, AHSA1, AIF1L, AIFM1, AIMP1, AIMP2, AIP, AKAP1, ALDH18A1, ALDH2, ALDOA, ALYREF, AMACR, ANXA1, ANXA11, ANXA2, ANXA3, ANXA4, ANXA5, ANXA6, ANXA7, ANXA8, AP1B1, AP2A1, AP2A2, AP2B1, AP2M1, AP3B1, AP3D1, APEX1, ARCN1, ARF4, ARF5, ARL3, ARL6IP5, ARL8A, ARPC2, ARPC3, ARPC4, ASNS, ATP5ME, ATP5PD, ATP5PF, ATP5PO, ATP6V1F, ATXN10, BAG1, BAG3, BAG6, BAK1, BASP1, BAX, BCAP31, BICD2, BID, BIN1, BLMH, BUB3, C1QBP, C6orf58, CAB39, CALM1, CALR, CALU, CAND1, CAND2, CAP1, CAP2, CAPG, CAPZB, CARM1, CASP3, CASQ1, CASQ2, CAV1, CCDC6, CCN6, CCT6A, CD151, CD44, CD63, CD82, CDC37, CDC42, CDIPT, CDK5, CDV3, CENPU, CERT1, CHP1, CIAO2B, CISD1, CKAP4, CKAP5, CLCN7, CLIC1, CLIC4, CLIP1, CLU, CMBL, CMC1, CNBP, CNDP2, CNN2, CNN3, CNPY2, CNPY4, COMT, COPA, COPB1, COPB2, COPG1, COPS4, COPS5, COPS6, COX17, COX5A, COX6C, CPNE3, CPSF6, CPT1C, CPT2, CRIP1, CRIP2, CRK, CRKL, CRYAB, CSDE1, CSE1L, CSN2, CSN3, CSRP1, CSRP3, CTBP1, CTSA, CUL2, CUL3, CUL4A, CUL4B, CUL5, CUTA, CYB5A, CYB5B, CYBC1, CYCS, CZIB, DAD1, DAG1, DBNL, DCAF8, DCAKD, DCLK1, DCPS, DCTN1, DCTN2, DCTN4, DDAH1, DDAH2, DDB1, DDOST, DDX1, DDX3X, DDX46, DDX5, DDX6, DECR1, DERL1, DHX9, DLD, DNM1L, DNM2, DNPEP, DOCK7, DPP3, DPY30, DRG1, DUS3L, DYSF, EBP, ECI1, ECI2, ECPAS, EEA1, EEF1A1, EEF1B2, EEF1D, EEF1G, EEF2, EHD1, EHD2, EHD4, EIF1B, EIF2A, EIF3A, EIF3B, EIF3C, EIF3D, EIF3E, EIF3F, EIF3G, EIF3H, EIF3I, EIF3L, EIF3M, ELAVL1, ELOB, ELOC, EMC1, EMD, ENAH, EPDR1, EPS15, ERP29, ERP44, ESYT1, ESYT2, ETFA, ETFB, EWSR1, EXOC2, FABP5, FAF2, FAS, FBLN1, FBLN2, FBXO6, FDPS, FHL1, FHL2, FHL3, FKBP3, FKBP4, FKBP9, FLII, FLNA, FLNB, FLNC, FLOT1, FLOT2, FN1, FSCN1, FUBP1, FUS, FXR1, FXR2, G3BP1, G6PD, GAA, GALK1, GAMT, GANAB, GATM, GCDH, GCN1, GET3, GFM1, GFPT1, GLOD4, GMFB, GNAI2, GNAS, GNS, GPC1, GPD1L, GPD2, GPX1, GRB2, GSK3B, GSTM1, GSTM5, GSTO1, GSTP1, GYS1, H1-0, HACL2, HADHA, HADHB, HAGH, HARS1, HDGF, HDHD2, HEXA, HEXB, HGS, HINT1, HINT2, HIP1, HK1, HK2, HM13, HMGB1, HMOX2, HNRNPD, HNRNPF, HNRNPK, HNRNPL, HNRNPM, HNRNPU, HOOK3, HPRT1, HSD17B10, HSPA9, HSPB1, HSPB7, HTRA2, HUWE1, HYOU1, IDE, IDH3A, IDI1, IGFBP5, ILF2, ILK, INPPL1, IPO4, IPO5, IPO9, IRGM, ISCU, IST1, ITIH4, ITM2B, ITPA, ITSN1, IVD, JAGN1, JPH2, KANK2, KHSRP, KIF5B, KLC1, KLC2, KPNB1, KTN1, LAG3, LAMP1, LAMP2, LASP1, LDB3, LDHA, LDHB, LEMD2, LETM1, LIMS1, LIN7C, LMAN1, LMAN2, LMNA, LMNB1, LMNB2, LPP, LRP1, LSM4, LZIC, MACF1, MANF, MAP1A, MAP1B, MAP1S, MAP2, MAP4, MAPT, MATR3, MAVS, MBNL1, MCTS1, MCU, MEMO1, MESD, MFGE8, MIF, MLEC, MPC2, MPI, MSH2, MSI2, MT-CO2, MT-CYB, MTAP, MTCH2, MTDH, MTPN, MVP, MXRA7, MYADM, MYBPH, MYCBP, MYG1, MYH1, MYH10, MYH3, MYH4, MYH7, MYH8, MYH9, MYL1, MYL4, MYL6, MYL6B, MYO10, MYO1C, MYOF, MYOM1, MYOM3, NAA15, NCAM1, NCEH1, NCKAP1, NDRG1, NEDD4, NEO1, NEXN, NFS1, NIT1, NIT2, NME1, NME2, NMT1, NOMO1, NONO, NPC1, NPC2, NPM1, NPTN, NRAP, NRDC, NSDHL, NSF, NT5C, NUCB1, NUCB2, NUDC, NUDT9, NUP93, NUTF2, OAT, OBSCN, OBSL1, ODR4, OGT, OLA1, OPA1, OTUB1, OXSR1, P4HA1, P4HA2, P4HB, PA2G4, PABPC1, PAFAH1B1, PAIP1, PAK2, PALLD, PALM, PARK7, PCBP1, PCBP2, PCNP, PDCD5, PDCD6, PDIA3, PDIA4, PDIA6, PEBP1, PEPD, PEX14, PEX19, PFDN2, PFDN5, PFDN6, PGAM1, PGAM2, PGAM5, PGK1, PGM1, PGM5, PGP, PHB1, PHB2, PHGDH, PIN4, PKN1, PLBD2, PLD3, PLEC, PLIN3, PLOD1, PLOD2, PLPP1, PMM2, PMPCB, POLR3B, PPIA, PPIB, PPIC, PPID, PPIH, PPM1G, PPME1, PPP1CA, PPP1R12A, PPP2R1A, PRDX1, PRDX2, PRDX3, PRDX5, PRDX6, PREB, PRG4, PRMT1, PRPF19, PRRC1, PSMD1, PSMD2, PSMD3, PSMD4, PSMD5, PSMD6, PSMD7, PSMD8, PSMD9, PSME1, PSME2, PSME3, PSME4, PTGFRN, PTGIS, PTGR1, PTH2, PTMA, PTMS, PTPA, PTTG1, PUF60, PURA, PURB, PYCR2, PYGB, PYGM, QDPR, QKI, RAB10, RAB14, RAB18, RAB1A, RAB1B, RAB2A, RAB31, RAB35, RAB3A, RAB5A, RAB6A, RAB7A, RAB9A, RABL6, RAC1, RACK1, RAI14, RALA, RALB, RAN, RAP1B, RAP2C, RBBP4, RBM24, RBM3, RBM39, RBM8A, RCN1, RCN2, REEP5, RENBP, RER1, RGS11, RHOA, RIC8A, ROCK2, RPL14, RPN1, RPN2, RRAGA, RRAGC, RRAS2, RRBP1, RTCA, RTCB, RTN2, RTN3, RTN4, RTRAF, RYR1, S100A6, SACM1L, SAFB, SAR1A, SAR1B, SARNP, SCFD1, SCP2, SCRIB, SCRN1, SCYL2, SDHA, SDHB, SEC13, SEC63, SET, SF3B1, SF3B3, SFPQ, SFXN3, SGPL1, SGTA, SKP1, SLC44A2, SLK, SMU1, SND1, SNRPD2, SNRPD3, SNX1, SNX12, SNX2, SNX3, SNX4, SNX6, SNX7, SNX9, SPAG1, SPAG9, SPART, SPCS3, SPEG, SPTBN1, SQOR, SRP68, SRPRB, SRRT, SRSF1, SRSF2, SRSF7, SSBP1, STAM2, STAT3, STIM1, STIP1, STK24, STMN1, STOM, STRAP, STRN3, STT3A, STT3B, STX12, SUMO2, SUOX, SUPV3L1, SURF4, SVIL, SYK, SYNC, SYPL1, SYVN1, TAF1, TBCA, TBCB, TBCC, TBCD, TCEA1, TECR, TFRC, TGM2, THOP1, TIMM10, TIMM13, TIMM44, TLN1, TMBIM1, TMOD1, TMOD2, TMOD3, TMX1, TMX2, TMX3, TMX4, TNIK, TNIP2, TNNC1, TNNI1, TNNI2, TNNT2, TNNT3, TOMM22, TOMM40, TOR3A, TPD52L2, TPM1, TPM2, TPM3, TPM4, TPP2, TPPP3, TPT1, TRA2B, TRAP1, TRAPPC14, TRIM28, TRIO, TRNT1, TSN, TSPO, TUFM, TWF1, TXNL1, TXNRD1, TYRP1, U2AF1, U2AF2, UBA1, UBA3, UBA6, UBE2H, UBE2K, UBE2M, UBE2N, UBE2Z, UBE3A, UBR4, UFC1, UFD1, UFM1, UGDH, UMPS, UPF1, UQCR10, UQCRB, UQCRC1, UQCRC2, UQCRH, USO1, USP9X, VAMP5, VAPA, VAPB, VASP, VAT1, VBP1, VCL, VDAC1, VDAC2, VDAC3, VPS35, VPS51, VTI1B, VWA8, WASF2, WASHC1, WBP2, WDR1, WDR44, WFS1, WNK1, XIRP1, XPO1, XPOT, YAP1, YIF1A, ZYX

Column: FBA2-8-e70108-s002.xlsx-ABD_PvsVC-accession; FBA2-8-e70108-s002.xlsx-ABD_IvsVC-accession
Genes (1701): AACS, AAK1, AAMDC, ABCB6, ABCB7, ABCD1, ABCD2, ABCD3, ABCE1, ABCF1, ABCF2, ABCF3, ABCG2, ABHD6, ABI1, ABR, ACAA1, ACACA, ACAD8, ACAD9, ACADL, ACADM, ACADS, ACAT1, ACBD3, ACLY, ACOD1, ACOT2, ACOT7, ACOT8, ACOT9, ACOX3, ACSF2, ACSL1, ACSL3, ACSL4, ACTA1, ACTB, ACTN1, ACTN2, ACTN3, ACTN4, ACY1, ACYP1, ACYP2, ADAM9, ADAR, ADCY7, ADH5, ADH7, ADK, ADPGK, ADPRH, ADPRS, ADRM1, AGFG1, AGK, AGO2, AGPS, AHCY, AHSA1, AHSG, AIF1L, AIFM1, AIMP1, AIMP2, AIP, AKAP1, AKAP8, AKT1, AKT2, ALDH18A1, ALDH2, ALDOA, ALYREF, AMACR, AMFR, AMPD2, AMPD3, ANAPC13, ANKH, ANO6, ANXA1, ANXA11, ANXA2, ANXA3, ANXA4, ANXA5, ANXA6, ANXA7, ANXA8, AP1B1, AP1G1, AP1M1, AP1S1, AP2A1, AP2A2, AP2B1, AP2M1, AP2S1, AP3B1, AP3D1, AP3M1, APEH, APEX1, API5, APMAP, APOBEC3H, APOH, APOO, AQP1, AQP5, ARAF, ARCN1, ARF1, ARF4, ARF5, ARF6, ARFGEF1, ARFGEF2, ARL1, ARL3, ARL6, ARL6IP5, ARL8A, ARMC6, ARMC8, ARPC2, ARPC3, ARPC4, ARPC5, ARPIN, ARSB, ASAH1, ASAP1, ASCC2, ASCC3, ASNS, ASPH, ATAD1, ATE1, ATF1, ATG7, ATOX1, ATP5ME, ATP5PD, ATP5PF, ATP5PO, ATP6V0A1, ATP6V0C, ATP6V1D, ATP6V1F, ATRN, ATXN10, ATXN2, AUP1, B3GALT4, BACE1, BAG1, BAG2, BAG3, BAG5, BAG6, BAK1, BANF1, BASP1, BAX, BAZ2A, BCAP29, BCAP31, BCAT2, BICD2, BID, BIN1, BIRC6, BLMH, BLVRB, BNIP1, BOD1, BOLA1, BOLA2, BOP1, BPHL, BPNT1, BPNT2, BRCC3, BRK1, BROX, BTAF1, BTF3, BUB3, BZW1, BZW2, C12orf57, C1QBP, C5orf15, C6orf58, CAB39, CALM1, CALR, CALU, CAND1, CAND2, CAP1, CAP2, CAPG, CAPZB, CARF, CARM1, CASP3, CASP6, CASP9, CASQ1, CASQ2, CAV1, CBR1, CBR3, CBR4, CBX3, CBX5, CCAR1, CCAR2, CCDC51, CCDC6, CCDC9, CCN2, CCN4, CCN6, CCT6A, CD151, CD34, CD36, CD44, CD46, CD47, CD63, CD81, CD82, CDC23, CDC37, CDC42, CDC42BPA, CDC42BPB, CDC42EP1, CDC5L, CDC73, CDIPT, CDK18, CDK4, CDK5, CDK9, CDS2, CDV3, CELF1, CELF2, CENPU, CERS2, CERT1, CHCHD4, CHMP5, CHP1, CIAO1, CIAO2A, CIAO2B, CISD1, CISD2, CISD3, CKAP4, CKAP5, CLCN5, CLCN7, CLIC1, CLIC4, CLINT1, CLIP1, CLN5, CLPX, CLU, CLYBL, CMBL, CMC1, CMTR1, CNBP, CNDP2, CNIH4, CNN2, CNN3, CNOT1, CNOT7, CNOT9, CNPY2, CNPY3, CNPY4, COA6, COA7, COASY, COBL, COG1, COG2, COG3, COG4, COG6, COG7, COG8, COMT, COPA, COPB1, COPB2, COPE, COPG1, COPG2, COPS4, COPS5, COPS6, COPS7A, COPS8, COPZ1, COPZ2, COQ3, COQ5, COQ6, COQ8A, COQ9, CORO6, CORO7, COTL1, COX14, COX15, COX16, COX17, COX5A, COX5B, COX6C, CPNE1, CPNE2, CPNE3, CPSF1, CPSF2, CPSF6, CPSF7, CPT1A, CPT1C, CPT2, CRBN, CRIP1, CRIP2, CRK, CRKL, CRLF3, CRTAP, CRYAB, CRYM, CSDE1, CSE1L, CSK, CSN2, CSN3, CSNK2B, CSPG4, CSRP1, CSRP2, CSRP3, CSTF1, CSTF3, CTBP1, CTSA, CUL1, CUL2, CUL3, CUL4A, CUL4B, CUL5, CUL7, CUTA, CYB5A, CYB5B, CYBC1, CYCS, CYRIB, CZIB, DAB2, DAD1, DAG1, DAPK3, DBNL, DCAF6, DCAF7, DCAF8, DCAKD, DCLK1, DCPH1, DCPS, DCTN1, DCTN2, DCTN3, DCTN4, DCUN1D1, DDAH1, DDAH2, DDB1, DDOST, DDX1, DDX17, DDX3X, DDX46, DDX5, DDX6, DECR1, DEK, DENR, DERL1, DFFA, DGAT1, DGUOK, DHCR7, DHFR, DHRS1, DHRS4, DHRS7, DHX15, DHX29, DHX30, DHX9, DKC1, DLD, DLG1, DMAC2L, DNAJC19, DNM1L, DNM2, DNPEP, DOCK7, DOHH, DOLK, DPP3, DPP7, DPP9, DPY30, DRG1, DRG2, DTD2, DUS3L, DYM, DYSF, EBP, ECH1, ECI1, ECI2, ECPAS, EDC4, EDF1, EDIL3, EEA1, EEF1A1, EEF1B2, EEF1D, EEF1G, EEF2, EFHD2, EFL1, EHD1, EHD2, EHD3, EHD4, EIF1B, EIF2A, EIF3A, EIF3B, EIF3C, EIF3D, EIF3E, EIF3F, EIF3G, EIF3H, EIF3I, EIF3K, EIF3L, EIF3M, EIPR1, ELAVL1, ELOB, ELOC, ELP1, ELP3, EMB, EMC1, EMC10, EMC2, EMC3, EMC4, EMC8, EMD, ENAH, ENPP1, ENPP4, ENSA, EPDR1, EPHA2, EPN2, EPS15, ERAP1, ERBIN, ERH, ERI3, ERP29, ERP44, ESYT1, ESYT2, ETFA, ETFB, ETHE1, EWSR1, EXOC2, EXOC3, EXOC4, EXOC5, EXOC7, EXOC8, F11R, FABP5, FADS2, FAF1, FAF2, FARP1, FARP2, FAS, FBLN1, FBLN2, FBN1, FBXO6, FDPS, FDX2, FEN1, FHL1, FHL2, FHL3, FIS1, FITM2, FKBP2, FKBP3, FKBP4, FKBP5, FKBP9, FLII, FLNA, FLNB, FLNC, FLOT1, FLOT2, FMR1, FN1, FNTA, FSCN1, FTO, FUBP1, FUS, FXN, FXR1, FXR2, FYCO1, FYN, FZD2, G3BP1, G3BP2, G6PD, GAA, GALC, GALE, GALK1, GALK2, GALNS, GAMT, GAN, GANAB, GATM, GCDH, GCHFR, GCN1, GCSH, GET1, GET3, GET4, GFM1, GFPT1, GGA1, GGCX, GGPS1, GHITM, GID8, GIPC1, GIT2, GLOD4, GLRX3, GLRX5, GMFB, GMPPB, GMPR2, GNA11, GNA13, GNAI2, GNAI3, GNAO1, GNAS, GNL1, GNPAT, GNPNAT1, GNS, GOSR1, GPAA1, GPC1, GPD1L, GPD2, GPHN, GPSM1, GPX1, GPX4, GRB2, GRHPR, GRN, GRSF1, GSDMD, GSK3B, GSTA1, GSTA4, GSTM1, GSTM2, GSTM5, GSTO1, GSTP1, GSTZ1, GSX1, GYS1, H1-0, HACD1, HACD3, HACL2, HADHA, HADHB, HAGH, HARS1, HBE1, HBS1L, HCCS, HDAC2, HDAC6, HDGF, HDHD2, HDHD3, HEBP1, HERC4, HEXA, HEXB, HGH1, HGS, HIBCH, HINT1, HINT2, HIP1, HIP1R, HK1, HK2, HM13, HMGB1, HMGCL, HMGN5, HMOX2, HNRNPC, HNRNPD, HNRNPF, HNRNPK, HNRNPL, HNRNPM, HNRNPU, HOOK3, HPRT1, HSD17B10, HSDL2, HSPA9, HSPB1, HSPB2, HSPB7, HSPB8, HTRA1, HTRA2, HTT, HUWE1, HYOU1, HYPK, IAH1, IDE, IDH3A, IDI1, IFFO1, IGBP1, IGF2, IGF2R, IGFBP5, IKBIP, IKBKB, IKBKG, IL36A, ILF2, ILF3, ILK, IMPA1, INF2, INMT, INPPL1, IPO4, IPO5, IPO7, IPO9, IRF3, IRGM, ISCA2, ISCU, IST1, ISYNA1, ITCH, ITIH4, ITM2B, ITPA, ITPR3, ITSN1, ITSN2, IVD, IVNS1ABP, JADE3, JAGN1, JMY, JPH1, JPH2, JTB, KANK2, KCMF1, KDELR3, KHSRP, KIF1A, KIF2A, KIF3A, KIF3B, KIF5B, KIFAP3, KLC1, KLC2, KLC4, KPNB1, KRR1, KTN1, LACTB, LAG3, LAMA5, LAMB1, LAMP1, LAMP2, LARP4, LARP7, LAS1L, LASP1, LCMT2, LDAH, LDB3, LDHA, LDHB, LDLR, LEMD2, LEMD3, LETM1, LGMN, LIMA1, LIMS1, LIMS2, LIN7C, LIN9, LMAN1, LMAN2, LMBRD1, LMNA, LMNB1, LMNB2, LMOD2, LMOD3, LPP, LRBA, LRP1, LRP10, LRP1B, LSM12, LSM2, LSM3, LSM4, LSM6, LSM7, LSM8, LSS, LXN, LY6E, LYRM4, LZIC, MACF1, MAEA, MAGT1, MAIP1, MANF, MAP1A, MAP1B, MAP1S, MAP2, MAP4, MAP6, MAPK8IP3, MAPT, MAT2B, MATR3, MAVS, MBNL1, MCAT, MCCC1, MCCC2, MCM3, MCM5, MCM6, MCM7, MCTS1, MCU, MECR, MEMO1, MESD, MFF, MFGE8, MFN1, MGP, MGST1, MGST3, MIA2, MICOS13, MICU1, MICU2, MIEN1, MIF, MIPEP, MIX23, MKLN1, MLEC, MLF2, MLST8, MMAB, MMP14, MMS19, MOB2, MOB4, MOGS, MON2, MPC2, MPI, MPRIP, MPV17, MRC2, MRE11, MRI1, MRPL58, MRS2, MSH2, MSH5, MSI2, MSLN, MSMO1, MSRA, MSRB3, MT-ATP8, MT-CO2, MT-CYB, MTAP, MTCH1, MTCH2, MTDH, MTMR1, MTMR9, MTOR, MTPN, MTX1, MTX2, MVP, MXRA7, MXRA8, MYADM, MYBPH, MYCBP, MYDGF, MYEF2, MYG1, MYH1, MYH10, MYH14, MYH3, MYH4, MYH7, MYH8, MYH9, MYL1, MYL3, MYL4, MYL6, MYL6B, MYL9, MYO10, MYO1C, MYO1E, MYOF, MYOM1, MYOM3, MYORG, NAA10, NAA15, NAA25, NAA30, NAA35, NAA50, NAB1, NAGK, NAMPT, NASP, NCAM1, NCBP1, NCBP2, NCEH1, NCK1, NCKAP1, NCLN, NCOA5, NDRG1, NEDD4, NEDD8, NEK7, NENF, NEO1, NEXN, NF1, NFIA, NFKB1, NFKB2, NFS1, NFU1, NGLY1, NID1, NID2, NISCH, NIT1, NIT2, NLE1, NME1, NME2, NME3, NMT1, NOL3, NOLC1, NOMO1, NONO, NOP56, NOP58, NPC1, NPC2, NPLOC4, NPM1, NPNT, NPTN, NQO1, NRAP, NRDC, NSDHL, NSF, NSUN2, NT5C, NT5C3A, NTMT1, NUB1, NUBP2, NUCB1, NUCB2, NUCKS1, NUDC, NUDT16L1, NUDT21, NUDT4, NUDT9, NUFIP2, NUMA1, NUP35, NUP37, NUP43, NUP54, NUP62, NUP88, NUP93, NUP98, NUTF2, NXN, OAT, OBSCN, OBSL1, ODR4, OGA, OGFR, OGT, OLA1, OPA1, OPA3, OS9, OSBP, OSGEP, OSTC, OSTF1, OTUB1, OTUD4, OVCA2, OXA1L, OXR1, OXSM, OXSR1, P3H1, P4HA1, P4HA2, P4HB, PA2G4, PABPC1, PABPN1, PACS2, PAFAH1B1, PAIP1, PAK1, PAK2, PALLD, PALM, PALM2AKAP2, PARK7, PARP3, PARVA, PARVB, PBDC1, PCBP1, PCBP2, PCCA, PCCB, PCNA, PCNP, PDCD5, PDCD6, PDCL3, PDE12, PDE2A, PDE4D, PDE6D, PDIA3, PDIA4, PDIA5, PDIA6, PDK3, PDP1, PDPR, PDXK, PEA15, PEBP1, PEF1, PELO, PELP1, PEPD, PEX14, PEX19, PEX3, PEX5, PFDN1, PFDN2, PFDN5, PFDN6, PGAM1, PGAM2, PGAM5, PGK1, PGM1, PGM2, PGM3, PGM5, PGP, PGPEP1, PGS1, PHB1, PHB2, PHGDH, PHPT1, PIAS2, PIGK, PIGS, PIGT, PIGU, PIN1, PIN4, PKD1, PKN1, PKN2, PLAT, PLBD2, PLCB3, PLCD1, PLCG2, PLCH1, PLD3, PLEC, PLIN3, PLOD1, PLOD2, PLOD3, PLPP1, PLPP2, PLPP3, PLS1, PLS3, PML, PMM2, PMPCB, PMVK, PNPT1, POLR2A, POLR2G, POLR3B, PON2, PPCS, PPIA, PPIB, PPIC, PPID, PPIE, PPIF, PPIG, PPIH, PPIL1, PPM1A, PPM1B, PPM1F, PPM1G, PPME1, PPP1CA, PPP1CB, PPP1R12A, PPP1R13L, PPP2R1A, PPP4R1, PPP4R2, PPP5C, PPT1, PPT2, PRAF2, PRDX1, PRDX2, PRDX3, PRDX4, PRDX5, PRDX6, PREB, PREP, PRG4, PRKRA, PRMT1, PRPF19, PRPF31, PRPS1, PRPS2, PRRC1, PSIP1, PSMD1, PSMD2, PSMD3, PSMD4, PSMD5, PSMD6, PSMD7, PSMD8, PSMD9, PSME1, PSME2, PSME3, PSME3IP1, PSME4, PSMF1, PSMG1, PSMG4, PSPC1, PTBP1, PTBP2, PTBP3, PTCD3, PTER, PTGES2, PTGFRN, PTGIS, PTGR1, PTGR2, PTGR3, PTH, PTH2, PTK2, PTMA, PTMS, PTPA, PTTG1, PUF60, PURA, PURB, PYCR2, PYGB, PYGM, PYM1, PZP, QDPR, QKI, RAB10, RAB12, RAB14, RAB18, RAB1A, RAB1B, RAB21, RAB24, RAB2A, RAB31, RAB35, RAB3A, RAB4A, RAB5A, RAB5B, RAB5C, RAB6A, RAB7A, RAB8A, RAB9A, RABL6, RAC1, RACK1, RAE1, RAF1, RAI14, RALA, RALB, RALY, RAN, RAP1A, RAP1B, RAP1GDS1, RAP2B, RAP2C, RASA3, RBBP4, RBBP7, RBM12, RBM14, RBM24, RBM25, RBM3, RBM39, RBM8A, RBMS2, RBP2, RBX1, RCC1, RCC2, RCN1, RCN2, RCN3, RDH11, RDH14, REEP5, RELCH, RENBP, REPS1, RER1, RGS11, RHEB, RHOA, RHOB, RHOC, RHOG, RHOQ, RHOT1, RHOT2, RIC8A, RIDA, RIN1, RO60, ROCK1, ROCK2, RP2, RPE, RPIA, RPL14, RPN1, RPN2, RPTOR, RRAGA, RRAGC, RRAS2, RRBP1, RRM1, RSU1, RTCA, RTCB, RTN2, RTN3, RTN4, RTRAF, RTTN, RUFY1, RWDD1, RWDD4, RYR1, S100A6, SACM1L, SAE1, SAFB, SAMM50, SAP18, SAR1A, SAR1B, SARNP, SART3, SBDS, SBF1, SCFD1, SCN2A, SCO2, SCOC, SCP2, SCPEP1, SCRIB, SCRN1, SCRN2, SCRN3, SCYL1, SCYL2, SDF2, SDHA, SDHB, SEC13, SEC62, SEC63, SET, SETD3, SF3A1, SF3A3, SF3B1, SF3B3, SF3B6, SFPQ, SFR1, SFXN1, SFXN3, SGCA, SGCB, SGCD, SGCG, SGPL1, SGTA, SH2B1, SIAE, SKP1, SLC1A4, SLC25A10, SLC37A4, SLC44A1, SLC44A2, SLIRP, SLK, SLMAP, SMAD2, SMDT1, SMTN, SMU1, SMYD1, SMYD2, SMYD5, SND1, SNF8, SNRPD1, SNRPD2, SNRPD3, SNTB1, SNTB2, SNX1, SNX12, SNX18, SNX2, SNX27, SNX3, SNX4, SNX5, SNX6, SNX7, SNX9, SOAT1, SPAG1, SPAG9, SPART, SPCS2, SPCS3, SPECC1, SPEG, SPNS1, SPRY4, SPTBN1, SQOR, SRA1, SRP14, SRP54, SRP68, SRPK1, SRPRA, SRPRB, SRRM1, SRRM2, SRRT, SRSF1, SRSF2, SRSF3, SRSF5, SRSF6, SRSF7, SSBP1, SSRP1, SSU72, STAC3, STAM, STAM2, STAT3, STAU1, STIM1, STIP1, STK24, STK25, STK3, STMN1, STOM, STON1, STRAP, STRN, STRN3, STRN4, STT3A, STT3B, STUB1, STX12, STX7, STX8, SUMO2, SUN1, SUN2, SUOX, SUPT5H, SUPV3L1, SURF4, SURF6, SVIL, SWI5, SYAP1, SYK, SYNC, SYNJ2, SYPL1, SYVN1, SZRD1, TAB1, TACO1, TAF1, TAOK1, TAPBP, TAPT1, TBCA, TBCB, TBCC, TBCD, TBCE, TBL2, TCEA1, TECR, TES, TFAM, TFRC, TGM2, THEM4, THOC2, THOP1, THRB, TIA1, TIMM10, TIMM13, TIMM21, TIMM22, TIMM29, TIMM44, TIMM50, TIMM8B, TIMM9, TIMP2, TIPRL, TKFC, TKT, TLN1, TLN2, TMBIM1, TMED1, TMED2, TMED4, TMED5, TMED9, TMLHE, TMOD1, TMOD2, TMOD3, TMTC3, TMX1, TMX2, TMX3, TMX4, TNIK, TNIP2, TNNC1, TNNC2, TNNI1, TNNI2, TNNT2, TNNT3, TNPO1, TNPO2, TNPO3, TNS2, TOM1, TOMM20, TOMM22, TOMM34, TOMM40, TOP1, TOP2A, TOR1B, TOR3A, TP53RK, TPBG, TPCN1, TPD52, TPD52L2, TPM1, TPM2, TPM3, TPM4, TPMT, TPP1, TPP2, TPPP3, TPR, TPRKB, TPT1, TRA2B, TRADD, TRAM1, TRAP1, TRAPPC14, TRIM28, TRIO, TRIP10, TRIP12, TRIP4, TRMT1, TRNT1, TSFM, TSLIG1, TSN, TSNAX, TSPO, TSR2, TTC9, TTYH3, TUFM, TWF1, TWF2, TXLNA, TXLNB, TXNL1, TXNRD1, TXNRD2, TYRP1, U2AF1, U2AF2, U2SURP, UBA1, UBA3, UBA6, UBAC1, UBAP2, UBE2H, UBE2I, UBE2K, UBE2M, UBE2N, UBE2O, UBE2Z, UBE3A, UBE3C, UBE4B, UBFD1, UBL4A, UBR4, UBXN1, UCHL3, UCK1, UCKL1, UEVLD, UFC1, UFD1, UFL1, UFM1, UFSP2, UGDH, UMPS, UPF1, UQCC1, UQCC2, UQCR10, UQCRB, UQCRC1, UQCRC2, UQCRH, UQCRQ, URM1, USO1, USP9X, VAMP2, VAMP3, VAMP5, VAMP7, VAMP8, VAPA, VAPB, VASN, VASP, VAT1, VBP1, VCL, VDAC1, VDAC2, VDAC3, VPS16, VPS18, VPS25, VPS28, VPS29, VPS35, VPS36, VPS45, VPS4B, VPS50, VPS51, VPS53, VTA1, VTI1B, VWA8, WASF2, WASHC1, WBP11, WBP2, WDFY1, WDR1, WDR11, WDR13, WDR18, WDR26, WDR37, WDR44, WDR45B, WDR47, WDR5, WDR77, WDR91, WFS1, WNK1, WWTR1, XIRP1, XPO1, XPO5, XPO7, XPOT, XRCC5, XRCC6, XRN2, YAP1, YIF1A, YIF1B, YIPF3, YIPF4, YIPF5, YKT6, ZMPSTE24, ZNRD2, ZPR1, ZW10, ZYX
